Paper: PMC8602034
Source: Rummagene, which extracts columns of genes from supplementary tables. Genes are given as human symbols even where the study used another organism, and not in the table's order.

Column: 41388_2021_Article_2048.nxml--Gene_human
Caption: Liprin-α**1**  Expression of liprins both on the mRNA and protein levelPPFIA1PPFIA2PPFIA3PPFIA4PPFIBP1PPFIBP2
Genes (6): PPFIA1, PPFIA2, PPFIA3, PPFIA4, PPFIBP1, PPFIBP2
